Paper: PMC11785796
Gene lists read by software from the paper's tables and supplementary files (Rummagene). Names were converted to human gene symbols, whatever the organism studied; row order is not kept.

Column: 41467_2025_56675_MOESM1_ESM.pdf-0-Gene
Genes (11): PPARD, PPARA, EGFR, GTF2B, RPLP0, CD36, SCD5, ACTB, PPARG, CPT1A, SCD

Column: 41467_2025_56675_MOESM3_ESM.xlsx-WES_FaDu-Unnamed_5; 41467_2025_56675_MOESM3_ESM.xlsx-WES_FaDu-Unnamed_136
Genes (107): RBM20, CATSPERE, SYNE1, AKAP6, OR8U3, PRR14L, PTPRZ1, OR2W3, NBPF12, MID2, SH3GL1, CFAP47, AFF3, TCHH, HRCT1, PHYHIPL, CHL1, SLCO4A1, ABTB3, SCIMP, KRT34, SENP1, TSHZ2, NOL8, ZZEF1, KRT85, NBPF26, TGM2, PPP1R9A, SLITRK5, MUC4, ZNF687, PLCB4, EPHB4, CLASP1, ITGA3, GPR158, ROPN1L, ZNF717, COPG2, MIEF2, MAP3K20, CPLANE1, NAV3, FER1L5, CNTNAP5, DNAH5, PRAM1, SLC13A2, CCDC66, ZNF730, DNAH7, SEL1L2, SYNM, FCRLA, ATXN1, REL, ARIH2, TCP11L1, DSG3, FKBP14, CHST11, COMMD4, CD207, MUC21, AHDC1, MKI67, FLOT2, KRTAP5-7, UBE3A, HS3ST3A1, CSMD1, SLC2A10, PKD1L1, LGR5, POU6F2, OR6K2, KLC2, AHI1, FLG, EIF5B, RNF213, TBC1D26, OTUD4, FCRL1, DNAH9, SCGN, ARHGAP11A, NCSTN, PDGFD, ATAD5, MFSD6, PLEKHG4B, SERPINC1, TRIM48, TAS2R40, ZNF621, HLA-DRB1, CYP2C8, TNS2, PHF2, ROS1, SLC26A9, FKBP11, PATJ, NOS3, ZNF613

Column: 41467_2025_56675_MOESM4_ESM.xlsx-exomes_hg38_2024-06-17-Unnamed_5; 41467_2025_56675_MOESM4_ESM.xlsx-exomes_hg38_2024-06-17-Unnamed_136
Genes (86): ZNF84, KLB, WASHC4, PRKAR1A, OR5W2, BRD4, CCL26, TP53, MUC16, MAP3K20, TET2, C8A, PPP1CC, PCSK2, KERA, VWA3B, IL7, MAP3K15, PCLO, VPS26B, SIRT5, CD163L1, ENDOU, LRP1B, ZNF292, HCN2, TNRC6C, DRC2, CT47B1, DOT1L, PLCB4, SPNS1, MXD3, EPS15, FPR3, CUL9, LIG4, HTT, RPUSD1, NKAPL, PAQR8, OAZ1, TXLNA, VRK1, HDDC2, ZNF814, PRDM4, CCHCR1, SASH1, SPAG1, CYP3A7, ZNF763, EIF3L, KCTD18, LMF1, CEP112, KCNJ8, MLKL, KIAA1549L, MAN2B2, HIPK2, DSCAML1, MBOAT1, ANKRD12, RREB1, CRELD2, WDFY4, CYP3A7-CYP3A51P, ARHGAP22, NUP98, TTN, ANGPTL3, PIEZO2, TBC1D12, LAP3, HIVEP2, KCNIP3, MYO1A, MAP3K12, XIRP2, KCND3, BLTP3B, FAM25C, PCNX2, WEE2, ARL5B

Column: 41467_2025_56675_MOESM5_ESM.xlsx-exomes_hg38_2024-06-17-Unnamed_5; 41467_2025_56675_MOESM5_ESM.xlsx-exomes_hg38_2024-06-17-Unnamed_136
Genes (140): ACOXL, DCLRE1B, CCDC146, DYNC1H1, KIAA1210, VSTM2L, RIMBP2, OGDH, DPP6, CCDC9, C8B, SPTAN1, ARMCX6, CTNND2, WDR47, NTRK3, FLNA, LILRB5, MMAA, PCDHA5, CSE1L, PLEC, TFAP2E, INA, SLAMF7, ZNF287, DAB2, AGO4, FOXL2, ZNF181, SPICE1, FLYWCH1, AKR7A3, KIF5B, ZNF17, CABIN1, ANKRD12, SPATA2L, KIF18A, RNF215, L1CAM, GAD2, TCERG1, ATXN2, ZNF185, CIITA, PARG, UVSSA, ITPKA, DBH, GAP43, GAS2L1, CCDC88B, PLCL2, C3, SLC15A4, BRWD1, SGCG, RARG, ZNF506, SPATA6, NPY2R, INTU, ZNF485, RYR1, ADAMTSL4, RETREG1, RHOT1, LSM8, DMD, CIAO1, HSH2D, MUC16, KRT28, ZNF726, C2CD3, PRRC2A, LAMTOR5, KIF11, LAMC3, MYBPC2, TEX51, AFF2, IL17RB, EPB42, LYST, OR5D18, IGSF22, COL14A1, SPATA31D1, PTDSS1, TUBGCP3, PLEKHD1, MAGI1, DNAH17, QPCT, THOC2, TFDP3, H4C6, EPHB1, ASXL1, NCAM2, ACKR3, NAALADL2, SLC25A42, ACAP3, SCAND3, TRIM33, DNAH11, GAR1, OC90, CNTLN, ZNF654, VPS13D, PRB3, PRL, DCAF17, TEX13A, ARV1, FBXL12, ZNF470, INO80B, PIAS3, LHX5, RAD51, HNF4G, G6PC1, NCBP3, KSR2, TSC22D2, CAMSAP2, MAGEA4, CYLC1, CLDN34, CDK11A, NFE2L3, NUP133, POLR3B, LRP2BP, CHCHD2

Column: 41467_2025_56675_MOESM7_ESM.xlsx-WES_HNSCC_PDX_mutations-Unnamed_3; 41467_2025_56675_MOESM7_ESM.xlsx-WES_HNSCC_PDX_mutations-Unnamed_72
Genes (35): GINS1, SLF2, IGF1R, SENP5, TM7SF3, ANK3, OXGR1, KCNA4, TTN, OR6P1, PDCD11, DDX3X, SBNO1, CEP68, OR1L6, IK, SERPINH1, EEF1G, OBSCN, RFTN2, UPF3A, DMPK, TEX2, KIAA0232, PKHD1L1, CFAP57, PRDM2, MIER1, NIPAL2, DYNC2I2, TJP3, CEMIP2, SMG9, DRC9, CLINT1
